Gene lists read by software from the paper's tables and supplementary files (Rummagene). Names were converted to human gene symbols, whatever the organism studied; row order is not kept.

Genes (851): A1BG, AAAS, AARS2, ABCA3, ABCA7, ABCA9, ABCC4, ABCC6, ABHD10, ABTB1, ACAD8, ACADM, ACAT2, ACE, ACHE, ACKR1, ACKR3, ACO1, ACOT7, ACP3, ACP6, ACRBP, ACTR1A, ACTR3C, ADA, ADAMTSL1, ADAMTSL3, ADAR, ADM5, ADNP, AFF2, AFG3L2, AFTPH, AGFG1, AGO3, AGPAT5, AIF1, AK1, AKAP10, AKAP5, AKR1B1, AKR7A3, ALCAM, ALDH3B1, ALDH5A1, ALDH7A1, ALDH9A1, ALG1, ALG6, ALKBH5, ALOX15B, ALX3, AMT, ANAPC16, ANAPC2, ANKMY2, ANKRD24, AP1B1, AP2M1, AP3B1, APBA3, APEX2, API5, APOBEC3F, APOC1, APOH, APOL2, APRT, AQR, ARC, AREL1, ARFGAP1, ARFGAP2, ARFGAP3, ARHGEF4, ARHGEF6, ARID5B, ARL3, ARL5B, ARL6IP6, ARMH1, ARMH3, ARPC1B, ASAP1, ASB1, ASF1A, ASH2L, ASPN, ASPSCR1, ASXL1, ATAD3C, ATF1, ATG101, ATP11A, ATP2A2, ATP5F1C, ATP5MC2, ATP5ME, ATP5PB, ATP6V1B2, ATP8B3, ATRN, AUH, B3GNT7, B3GNT8, BABAM2, BACE2, BAG6, BAIAP3, BAZ2B, BBS10, BBS5, BCL2, BCL6, BCS1L, BDKRB2, BEND7, BET1, BGLAP, BHLHA15, BHMT, BICDL1, BLVRA, BLVRB, BMP7, BNC1, BPIFB1, BRAF, BRCA1, BRD2, BRD9, BRK1, BSPRY, BTF3L4, BTLA, BTN2A2, C11orf24, C11orf58, C15orf61, C16orf86, C1QTNF2, C1orf198, C22orf39, C2CD2, C2CD4D, C2orf81, C4orf33, C5orf34, C6orf141, C7orf25, C8orf34, C8orf58, CA13, CA2, CACNB2, CACYBP, CADM1, CAMK2N2, CAP1, CAPN6, CAPNS1, CAPRIN2, CARS2, CBFA2T2, CBLN3, CCDC126, CCDC142, CCDC18, CCDC191, CCDC28B, CCDC32, CCDC61, CCDC66, CCDC97, CCNP, CCSER2, CCT8, CD163, CD177, CD34, CDC14A, CDC25A, CDC34, CDC45, CDH11, CDH17, CDK12, CDK16, CDKN1A, CDT1, CEACAM6, CECR2, CENPC, CENPN, CENPW, CEP126, CEP170, CEP70, CERKL, CERS2, CFP, CHAD, CHCHD4, CHEK1, CHM, CHMP6, CHPF, CHURC1, CIC, CIMAP3, CKAP2L, CLCN7, CLDN11, CLDN3, CLDND1, CLGN, CLIP4, CLPB, CLPP, CLPX, CLTC, CNBP, CNIH2, CNIH4, CNKSR1, CNOT11, CNOT7, COA1, COLEC11, COLEC12, COLQ, COPB1, COPZ1, COX18, CP, CPB2, CRACDL, CREM, CRIP2, CRISPLD2, CRYBG2, CSDC2, CSGALNACT2, CSRNP2, CST1, CTCF, CTNS, CTSB, CTSG, CTU2, CUEDC2, CUL4A, CXCL5, CYB5B, CYBRD1, CYLD, CYP20A1, CYP2C18, CZIB, DACT1, DACT2, DALRD3, DAPK3, DBI, DBP, DCAF4, DCUN1D3, DDHD1, DDIT4, DDX41, DDX43, DDX55, DDX59, DEAF1, DECR1, DENND4B, DENND5A, DESI2, DFFA, DGAT2, DHPS, DHX35, DHX37, DHX40, DLEC1, DLG5, DLX3, DMD, DMXL1, DNAAF11, DNAJC27, DNAJC9, DNAL1, DNASE1L1, DNMBP, DOCK4, DOCK6, DOP1A, DPH5, DPY19L4, DPYD, DRAM2, DTD1, DTX1, DUOX1, DUSP4, DYNC2I1, DZANK1, ECM2, EDARADD, EDIL3, EEF2, EEF2K, EEFSEC, EEIG2, EFCAB6, EFEMP2, EGR2, EIF1AD, EIF2S2, EIF3CL, EIF3F, EIF3I, ELAPOR1, ELMO1, ELOVL4, ENKD1, ENTPD5, EP400, EPB41, EPDR1, EPPK1, ERCC3, ERCC5, ERCC6L, EREG, ERF, ERGIC1, ERO1B, ETFB, EVA1C, EWSR1, EXOC7, EXOSC10, EZH2, F13A1, FAAH2, FABP4, FAH, FAHD2B, FAM177B, FANCA, FASTK, FASTKD1, FAT1, FAT4, FBN3, FBP1, FBXL16, FBXO10, FBXO15, FBXO33, FBXO9, FCGR2B, FDX1, FDX2, FGD2, FGD4, FGD6, FGF13, FGF9, FGL2, FJX1, FKBP3, FKBP4, FKBP8, FLCN, FLII, FLT1, FMO3, FN1, FOLR1, FOS, FOXJ3, FRAT1, FSAF1, FUNDC1, FUOM, FXYD3, FYB2, FZD5, FZD9, G0S2, G2E3, GADD45A, GADD45B, GAK, GALM, GAR1, GARIN5A, GAS1, GASK1A, GBP3, GCNA, GCNT3, GCSAM, GDPD3, GLDC, GLMN, GNA12, GNAI1, GOLGA8B, GPC2, GPR183, GPX2, GRAMD1C, GRB7, GRHPR, GRIP1, GRN, GSDME, GTF2IRD2B, GYG1, H2BC18, HABP4, HACE1, HBB, HCN3, HDAC7, HDHD2, HDIP1, HEATR6, HERC2, HERPUD2, HGD, HGH1, HMGB2, HMGCL, HMMR, HNF4G, HNRNPA2B1, HORMAD1, HOXB2, HOXB9, HSD17B2, HSD3B7, HSPA13, HYCC1, ICAM3, IDH1, IDNK, IFT172, IFT27, IFT43, IGF2, IL13RA2, IL17RD, INPP1, INTS11, IQCN, IRS1, IRX3, ISCA2, ITK, ITPR3, ITPRID2, JAK3, JOSD2, KATNAL2, KBTBD12, KCNK15, KCNS3, KDM4A, KDM4B, KDM6A, KIAA1217, KICS2, KIF15, KIF24, KIN, KLHDC2, KLHL29, KNL1, KPNA1, KRABD4, KRAS, LAMB1, LAMB2, LAMTOR1, LAMTOR5, LGI2, LIFR, LIN9, LMBRD1, LPCAT1, LPCAT2, LRRC37A, LRRN2, LTB4R, LXN, MADD, MAGEH1, MAL, MANBAL, MAPDA, MAPKAPK3, MAST3, MBD4, MBNL2, MDK, MECP2, MECR, MED13, MED14, MED31, MEF2B, MEIOC, MEIS2, METTL23, METTL26, MFN1, MFSD2B, MICOS10, MIF, MINDY3, MKLN1, MMS22L, MPV17, MRFAP1, MRPL27, MRPL33, MRPL35, MRPL50, MRPL55, MRPS33, MRS2, MS4A15, MS4A6A, MSANTD4, MTMR11, MVB12A, MVB12B, MXRA7, MYBL1, MYRF, MZT1, NAGLU, NAIF1, NBR1, NCBP1, NDUFB10, NDUFS8, NELFB, NEURL4, NFIA, NGRN, NHSL1, NIPSNAP1, NKX2-1, NOC4L, NOP10, NOS2, NRARP, NRP2, NUDT21, NUGGC, NUTF2, NXPE3, OAS1, OAS2, ORC4, OSR1, OXNAD1, PABIR1, PABIR3, PAFAH2, PAH, PAN2, PANX2, PAPOLA, PAXBP1, PCDHB11, PCMTD2, PCSK4, PDE10A, PDE9A, PDLIM5, PEDS1, PFAS, PGRMC1, PHETA1, PHLDB3, PILRB, PLA2G4F, PLEKHG1, PLEKHG2, POC1B, POLA1, POLD3, POLD4, POLR2E, POLR2I, POLR2L, PPM1D, PPP1R16B, PPP1R1B, PPP2R5C, PPP3CC, PPRC1, PRAME, PREB, PRICKLE4, PRKAB1, PRKCE, PRKRA, PRMT2IP, PRODH, PRPF19, PRR29, PRR5, PRSS3, PRSS36, PRTFDC1, PRX, PSMB1, PSMB4, PSMG4, PTER, PTGR1, PTPRM, QPCT, R3HDM4, RAB11A, RAB42, RAPGEF2, RASGEF1A, RBAK, RBM10, RBM8A, RCOR3, RELN, RGS19, RIMS3, RINT1, RNF157, RNF43, RNH1, RNPC3, ROMO1, RP9, RPL14, RPRD1B, RPS19BP1, RPS6KA2, RPS6KB1, RPS8, RPUSD2, RPUSD4, RRAGB, RRP8, RSBN1, RSPO3, RTCA, RTF2, RTL6, RYBP, SACK1F, SAMD9L, SAP30L, SAR1A, SBDS, SDHAF1, SDK2, SDR16C5, SEC24A, SEC24C, SECISBP2L, SECTM1, SEMA3G, SEMA4C, SEMA6A, SERP1, SERPINH1, SGO2, SH3YL1, SIK1, SIMC1, SIX1, SLAIN1, SLAMF1, SLC1A1, SLC1A7, SLC22A15, SLC23A2, SLC25A17, SLC25A5, SLC2A12, SLC2A6, SLC35D4, SLC38A6, SLC40A1, SLC44A2, SLC45A3, SLC47A1, SLC52A2, SLC60A1, SLC6A4, SLC6A9, SLF2, SMAD1, SMPDL3A, SNRPE, SNX12, SNX33, SOD3, SORBS1, SPACA6, SPG21, SPHK1, SPIRE1, SPOCK3, SPTBN5, SREBF1, SRPK3, SSC4D, STBD1, STK16, STON1, STX11, SUCO, SULT1C4, SUSD6, SVIP, SYNE1, SYNE3, TAF6, TBCD, TBCK, TCF4, TCHP, TCOF1, TEAD3, TEAD4, TEDC2, TEF, TEK, TF, TFCP2L1, TFEC, TFR2, TGFB2, TGM1, THBD, THSD1, TICRR, TIGD7, TIMM29, TIMM9, TLCD5, TLE1, TLE5, TMA16, TMC6, TMEM116, TMEM141, TMEM143, TMEM184C, TMEM213, TMEM250, TMEM255B, TMEM268, TMEM38A, TMEM41B, TMEM81, TNNC2, TNS2, TOGARAM1, TOM1L1, TONSL, TRDMT1, TRIB1, TRIM13, TRIM14, TRIM41, TRIM52, TRMT5, TRO, TRUB2, TTC14, TUBB2B, TXLNG, UBAC2, UFD1, UGGT2, UGT1A6, UMODL1, UNC119B, USP33, USP37, USP38, UTP14C, UXT, VAMP2, VANGL2, VAV1, VAV2, VPS37D, VPS50, VSIG4, WDR1, WDR17, WDR19, WDR27, WDR33, WDR73, WHRN, XPO5, XRN2, YIF1A, YWHAG, ZBED5, ZBTB11, ZBTB9, ZC2HC1A, ZDHHC14, ZDHHC16, ZFAND1, ZMAT5, ZNF182, ZNF25, ZNF250, ZNF326, ZNF337, ZNF451, ZNF497, ZNF548, ZNF559, ZNF580, ZNF622, ZNF626, ZNF649, ZNF672, ZNF695, ZNF76, ZNF77, ZNF776, ZNF792, ZNF837, ZNF839, ZP3, ZZEF1
Column: 12885_2019_6101_MOESM3_ESM.xlsx-RandomForest-Supplementary_table_2_Gene_candidates_selected_from_three_algorithms
Caption: were identified (1000 genes from sigFeature algorithm, 892 genes from random forest algorithm and 1**3**)  Table S2. Gene candidates selected from three algorithms (XLSX 108 kb)

Genes (953): A2M, ABAT, ABCA3, ABCA6, ABCF3, ABHD4, ACAP1, ACAP3, ACSL3, ACSS1, ADA2, ADGRF5, ADGRG5, ADM, ADPRHL1, AFG2A, AGAP3, AGER, AGMAT, AGO4, AHSA1, AIMP2, AKNA, AKT1S1, ALG3, AMT, ANKRD13A, ANKRD44, ANLN, ANOS1, ANTKMT, AP2S1, AP3S1, APOO, ARAP1, ARHGAP11A, ARHGAP30, ARHGAP45, ARHGAP9, ARHGEF39, ARHGEF6, ARID4A, ASAP2, ASB2, ASF1B, ASPM, ATG10, ATG16L2, ATIC, ATP23, ATP8A1, ATP8A2, ATP8B3, ATP8B4, ATXN7, AUNIP, AURKA, AURKB, AVEN, B3GALT2, B3GNT8, B4GALNT1, B4GALT6, BAG2, BAZ2B, BCAR3, BFSP1, BIRC5, BLK, BLM, BLOC1S4, BLTP1, BMAL2, BMP5, BOLA3, BORA, BORCS5, BTAF1, BTBD9, BTG2, BTK, BTN2A1, BTN2A2, BUB1, BUB1B, BZW2, C12orf76, C16orf46, C17orf58, C18orf54, C1QBP, C1QTNF6, C1orf74, C4BPA, C9orf40, CACNA1D, CACNA2D2, CACNB1, CACYBP, CALCOCO1, CAMTA2, CAPN3, CARF, CARHSP1, CASC3, CASS4, CASZ1, CBFA2T3, CBX7, CCDC34, CCDC51, CCDC85B, CCDC86, CCDC88C, CCNA2, CCNB1, CCNB2, CCNE1, CCNT2, CCR2, CCR4, CCR6, CCT2, CCT4, CCT6A, CCT7, CD19, CD200R1, CD226, CD300LF, CD5, CD6, CD84, CDC20, CDC25A, CDC25C, CDC42EP2, CDC45, CDC6, CDCA2, CDCA3, CDCA4, CDCA5, CDCA8, CDIN1, CDK1, CDKN3, CDT1, CENPA, CENPE, CENPF, CENPH, CENPI, CENPK, CENPL, CENPM, CENPN, CENPO, CENPU, CENPW, CEP55, CHAC1, CHAF1B, CHCHD3, CHCHD4, CHD9, CHEK1, CHMP1A, CHRDL1, CHRNA5, CIITA, CIRBP, CISD1, CISD2, CISH, CKAP2L, CLASP2, CLDN2, CLEC3B, CLIC6, CLK1, CLK4, CLMB, CMAS, CMC2, CNIH1, CNNM1, COA6, COL27A1, COL4A3, COL6A5, COPS8, COQ2, CORO1A, CPA3, CPSF3, CREBRF, CRTAC1, CSF2RB, CTCFL, CTLA4, CTNND2, CTSG, CTSV, CUL9, CXCL17, CYCS, DAAM2, DAPK2, DARS2, DCUN1D1, DDX47, DDX5, DDX56, DENND1C, DEPDC1, DEPDC1B, DERA, DESI1, DHFR, DIAPH3, DKK1, DLGAP5, DMBT1, DMTF1, DNAAF5, DNAAF9, DNAH1, DNAJB4, DNAJC9, DNASE1, DNER, DOCK2, DOCK4, DOCK8, DOP1A, DPEP2, DPH6, DPYSL2, DSCC1, DTL, DTYMK, DUSP14, E2F7, E2F8, ECE2, ECT2, EGLN1, EIF2B2, EIF2S1, EIF5A, EIF5AL1, EIPR1, ELOVL2, ELOVL6, ELP4, EMC6, EMC8, EMC9, EME1, EML3, ENOPH1, ENOX1, ENPP1, ENPP4, ENPP5, ENTREP1, EPC1, EPG5, ERCC6L, ERLIN1, ERO1A, ESCO2, ESPL1, ESYT3, EVI2B, EXO1, EZH1, F12, FAAP24, FADD, FAIM2, FAM111B, FAM117A, FAM13B, FAM193B, FANCA, FANCI, FARSB, FASTKD4, FBXO45, FBXO9, FCGRT, FCHSD2, FCMR, FCRL2, FCRL3, FEN1, FGD2, FGD3, FGF12, FIBCD1, FIGN, FJX1, FKBP4, FKBPL, FLNC, FMNL2, FMNL3, FNBP4, FOSL1, FOXM1, FUT4, FYCO1, FYN, GAB3, GABBR1, GALNT2, GAPDH, GAPVD1, GAR1, GARIN2, GATB, GATD1, GCLC, GEMIN6, GGA2, GIGYF1, GINS2, GINS3, GIPR, GIT2, GJB3, GLRX2, GLS2, GMIP, GMPS, GNG7, GNPNAT1, GNPTAB, GPD1L, GPI, GPR37, GPRASP1, GPRIN2, GPX8, GRAP2, GREB1L, GRIA1, GRPEL1, GSK3A, GSS, GSTZ1, GTF2E2, GTF3C6, GTSE1, H2AX, H2AZ1, HABP2, HASPIN, HCCS, HCFC2, HDC, HDDC3, HDIP1, HEATR5B, HERC1, HEXIM2, HGF, HHATL, HJURP, HLF, HMBS, HMCN1, HMGA1, HMMR, HPF1, HROB, HSF2BP, HSPA2, HSPA4, HTATIP2, HTR1D, HYCC2, HYLS1, IFFO1, IGF2BP1, IGF2BP3, IGFBP1, IGSF9B, IKBKB, IKZF3, IKZF4, IL16, IL1R2, IL20RB, IL6ST, IL7R, ING2, INPP5B, INPP5J, INSL4, INTS7, IRAG2, IRF4, IRF8, IRX2, IRX5, IRX6, ITGA4, ITGA9, ITGAL, ITGAX, ITIH4, ITK, JAML, JMJD4, KBTBD8, KCNAB2, KCNC3, KCND2, KCNF1, KCNJ15, KCNK5, KCTD12, KCTD7, KDM6A, KHDRBS2, KIAA0319, KIF11, KIF14, KIF18A, KIF18B, KIF20A, KIF23, KIF2C, KIF4A, KIFC1, KLHL6, KMT2C, KMT2E, KNL1, KNSTRN, KPNA2, KRT18, KRT6A, KRT6B, KRT6C, KRT81, KRT86, LANCL2, LAX1, LCA5, LDB1, LDHA, LDLRAD3, LDLRAD4, LENG8, LETM2, LHFPL3, LIMD1, LIN9, LMNB1, LOXL2, LPAR6, LRIG1, LRP2BP, LRRN4, LSM5, LY6K, LY9, LYAR, LYPD3, LYPD5, LYST, MACF1, MAD2L1, MALSU1, MAP3K3, MAP4K1, MAST3, MAU2, MBTPS2, MCAT, MCM10, MCM5, MEAK7, MED6, MELK, MERTK, MESD, METTL21A, METTL5, MFAP4, MFSD2A, MFSD2B, MGAT4A, MGAT5B, MGP, MICAL1, MIF, MIS18A, MIX23, MLLT6, MND1, MPEG1, MPLKIP, MRC1, MRM3, MRPL1, MRPL10, MRPL12, MRPL13, MRPL16, MRPL19, MRPL22, MRPL28, MRPL37, MRPL44, MRPL47, MRPL51, MRPL52, MRPS11, MRPS12, MRPS18C, MRPS24, MRPS34, MS4A1, MS4A14, MS4A15, MS4A2, MS4A7, MSANTD3, MTFR2, MTHFD1, MTHFD2, MTMR2, MTUS1, MVB12B, MXD3, MYBL2, MYLIP, MYO15B, MYO1F, MYO6, MZT1, NAF1, NAGPA, NAIP, NCAPG, NCAPH, NCKAP5L, NDC80, NDNF, NEIL3, NEK2, NEMP2, NEUROD1, NFKBIZ, NGEF, NICOL1, NISCH, NKTR, NKX2-1, NKX3-1, NLRC3, NLRP1, NMB, NOCT, NOL10, NOTCH1, NR0B2, NTSR1, NUDT1, NUDT6, NUF2, NUP62CL, NUSAP1, NXF1, OGT, OIP5, OLFM1, OPN3, ORC1, ORC6, OVCA2, OXTR, P2RX1, P2RY13, P2RY8, PA2G4, PAICS, PALM2AKAP2, PAN3, PARP15, PARVG, PBK, PCDH7, PCF11, PCLAF, PCM1, PCMTD2, PDCD2L, PFDN4, PFKP, PGM2, PGP, PGPEP1, PGS1, PHF1, PHF5A, PIK3CG, PIMREG, PIR, PKD1L2, PKIB, PKMYT1, PKP2, PLA2G3, PLCG2, PLEK2, PLEKHB1, PLEKHH2, PLK1, PLK4, PLPPR1, PLXNC1, PMEL, PNISR, PNPLA6, PNPLA7, POC1A, POLA2, POLD2, POLE2, POLR3G, POP1, POPDC3, POU2AF1, PPIA, PPID, PPM1G, PPP1R13B, PPP1R16B, PPP1R3G, PPP2R2C, PRC1, PRDM16, PRDM2, PRICKLE2, PRIM1, PRKCB, PRKCD, PRMT8, PRR15, PSMA4, PSMB2, PSMB5, PSMB6, PSMB7, PSMC1, PSMD1, PSMD11, PSMD12, PSMD14, PSMD2, PSMG3, PSRC1, PTGES3, PTK7, PTPRC, PTPRE, PTTG1, PXK, R3HCC1L, RAB21, RAB5IF, RACGAP1, RAD23A, RAD51, RAD51AP1, RAD54B, RALGDS, RALGPS1, RAPGEF5, RASAL3, RASGRP2, RASSF2, RASSF4, RASSF5, RBBP7, RBL2, RBM39, RBM5, RBM6, RCAN2, RCC1L, RCCD1, REV1, REV3L, RFC2, RFC4, RGL1, RGL2, RGS12, RGS20, RHCG, RHNO1, RHOV, RIC3, RIMS2, RMI2, RORA, RPA3, RPE, RPP25, RPP40, RPUSD1, RRM2, RRP1B, RSRP1, RTN1, RTN4IP1, RUBCNL, RUMY1, RUMY2, RUMY4, RUVBL2, RWDD4, RXYLT1, S1PR5, SAAL1, SAC3D1, SACK1A, SACK1D, SAMD13, SAPCD2, SARM1, SASH3, SCAF11, SCAI, SCARF1, SCML4, SCN2B, SCN7A, SCNN1B, SCO1, SEC31B, SEC61G, SENP7, SERPINB5, SERPINB7, SERPIND1, SETDB2, SF3B1, SFTPB, SGO1, SGO2, SH2B1, SHCBP1, SHISA2, SKA1, SKA3, SLA, SLAMF1, SLC16A1, SLC16A13, SLC18A2, SLC22A15, SLC25A29, SLC25A42, SLC27A4, SLC2A1, SLC34A2, SLC35E3, SLC43A3, SLC47A1, SLC4A8, SLCO2B1, SLCO4A1, SLX9, SMARCAL1, SMNDC1, SMOX, SMS, SNAI3, SNRPA1, SNTB1, SNX30, SOWAHC, SP6, SPAG5, SPATA6, SPC25, SPDL1, SPIN4, SPN, SPOCK1, SRGAP1, ST3GAL4, ST6GALNAC6, STAP1, STC2, STK32A, STK33, STRAP, STRIP2, STXBP1, STYK1, SUGP2, SUV39H1, SYNE1, SYNPO, SYT15, TACC3, TACO1, TASL, TBC1D10C, TCF21, TEDC1, TEDC2, TENT5C, TESMIN, TEX30, TFAM, TFAP2A, TGIF1, THAP10, THEMIS2, TIA1, TICRR, TIMM22, TIPIN, TK1, TKFC, TLE1, TLR10, TLR7, TM4SF20, TM6SF1, TMA16, TMED1, TMEM11, TMEM132D, TMEM170B, TMEM223, TMEM50B, TMEM63A, TMEM81, TMOD2, TMPRSS2, TNFRSF14, TNFRSF6B, TNKS2, TNS1, TNS4, TOMM40, TP53I3, TP53INP1, TPI1, TPRKB, TPX2, TRAF3IP3, TRIM2, TRIM22, TRIM38, TRIM59, TRIM6, TRIM7, TRMT10A, TROAP, TSKU, TSNARE1, TSPAN32, TSPOAP1, TTC4, TTK, TTLL10, TTLL3, TUBGCP6, TYK2, TYMS, UBE2C, UBE2E3, UBE2F, UBE2K, UBE2S, UBE2T, UBXN2A, UCHL5, UCK2, UNC13B, UPK1B, UQCC3, UQCC4, USP4, USP44, USP5, VANGL1, VDAC2, VEGFC, VPS13A, VPS13C, WDFY4, WDHD1, WDR4, WDR47, WDR53, WDR76, WSB1, XXYLT1, YARS2, YEATS4, YWHAG, ZAP70, ZBTB18, ZC3HC1, ZEB2, ZFP3, ZNF154, ZNF248, ZNF25, ZNF253, ZNF254, ZNF266, ZNF322, ZNF333, ZNF367, ZNF397, ZNF408, ZNF44, ZNF441, ZNF451, ZNF493, ZNF502, ZNF506, ZNF512, ZNF540, ZNF574, ZNF576, ZNF589, ZNF668, ZNF682, ZNF700, ZNF708, ZNF737, ZNF75D, ZNF771, ZNF780B, ZNF785, ZNF791, ZNF831, ZWINT
Column: 12885_2019_6101_MOESM3_ESM.xlsx-SigFeature-Supplementary_table_2_Gene_candidates_selected_from_three_algorithms
Caption: were identified (1000 genes from sigFeature algorithm, 892 genes from random forest algorithm and 1**3**)  Table S2. Gene candidates selected from three algorithms (XLSX 108 kb)

Genes (1325): ABAT, ABCA3, ABCA8, ABCC2, ABCC6, ABCD1, ABI3BP, ACAD8, ACADSB, ACAP1, ACOXL, ACSL3, ACSS1, ADA, ADA2, ADCY9, ADGRD1, ADGRF4, ADGRF5, ADGRG3, ADGRV1, ADH1B, ADIPOR2, ADM, ADRB2, AFG2A, AFG2B, AGAP3, AGFG1, AGMAT, AHNAK2, AHSA1, AKAP12, AKNA, AKR1A1, AKT1S1, ALDH2, ALDOA, ALG3, ALYREF, AMT, ANGPTL4, ANK2, ANKRD13A, ANKRD44, ANLN, ANOS1, ANP32B, ANXA10, ANXA13, AP1S3, AP2M1, AP3S1, APCDD1L, APOL1, AQP3, AQP4, ARAP1, ARHGAP11A, ARHGAP15, ARHGAP30, ARHGAP45, ARHGAP9, ARHGEF3, ARHGEF39, ARHGEF4, ARHGEF6, ARID4A, ARL14, ARL6IP6, ARRB1, ARRB2, ARSI, ARVCF, ASAP3, ASB1, ASB2, ASF1B, ASPM, ATAD2, ATG10, ATG16L2, ATIC, ATOSA, ATP13A4, ATP2B1, ATP6V1B2, ATP8A1, ATP8A2, ATP8B3, AUNIP, AURKA, AURKB, AVEN, B3GALT2, B3GNT5, B3GNT8, B4GALT1, B4GALT4, B4GALT6, BAIAP2L2, BCAM, BCAR1, BCAR3, BDH2, BEGAIN, BEND5, BEX4, BEX5, BIRC3, BIRC5, BLK, BLM, BLOC1S4, BLTP1, BMAL2, BMP5, BNC1, BORA, BORCS5, BRCA1, BRCA2, BRI3BP, BRIP1, BSDC1, BTBD9, BTG2, BTK, BTLA, BTN2A2, BUB1, BUB1B, BZW1, C11orf24, C12orf76, C16orf89, C17orf58, C18orf54, C1QTNF6, C1QTNF7, C1orf210, C3orf18, C4BPA, C6, C6orf62, C9orf40, CA5B, CACNA1D, CACNA2D2, CACNB1, CACNB4, CALB2, CAMK1D, CAMSAP3, CAMTA1, CAMTA2, CAPN3, CARHSP1, CASC3, CASS4, CAT, CBFA2T3, CBX7, CCDC137, CCDC181, CCDC34, CCDC66, CCDC69, CCDC85B, CCDC85C, CCDC86, CCNA2, CCNB1, CCNB2, CCNE1, CCNE2, CCPG1, CCR2, CCR4, CCR6, CCT4, CCT6A, CD109, CD164L2, CD19, CD1C, CD1D, CD1E, CD2, CD200R1, CD37, CD40LG, CD47, CD5, CD52, CD6, CD69, CD79A, CD79B, CD81, CDC20, CDC25A, CDC25C, CDC42BPB, CDC42EP2, CDC45, CDC6, CDCA2, CDCA3, CDCA4, CDCA5, CDCA8, CDCP1, CDH17, CDH24, CDH26, CDIN1, CDIP1, CDK1, CDK5R1, CDKL2, CDKN3, CDT1, CENPA, CENPC, CENPE, CENPF, CENPH, CENPI, CENPK, CENPM, CENPN, CENPO, CENPU, CENPW, CEP55, CERKL, CERS4, CES4A, CFL1, CFTR, CGGBP1, CGNL1, CH25H, CHADL, CHAF1A, CHAF1B, CHCHD4, CHEK1, CHIA, CHIT1, CHKA, CHRDL1, CIB2, CIITA, CIMAP3, CIP2A, CIRBP, CISH, CKAP2L, CKAP4, CLASP2, CLCN6, CLDN2, CLEC10A, CLEC3B, CLIC6, CLMB, CLSPN, CLTB, CLUL1, CMAS, CMTM7, CNGA3, CNIH1, CNNM1, CNOT9, COA6, COL21A1, COL22A1, COL4A3, COL6A5, COL6A6, CORO1A, CPA3, CPS1, CPSF2, CPXM2, CR2, CRBN, CREBRF, CRTAC1, CRYL1, CSNK1E, CTBP2, CTCFL, CTSH, CTSL, CTSV, CTSZ, CXCL17, CYCS, CYLD, CYP20A1, CYP27A1, CYP2U1, CYP4B1, CYREN, DAAM2, DAPK2, DARS2, DBP, DCUN1D1, DDIAS, DDIT4, DDX47, DDX5, DDX56, DEF6, DENND1C, DEPDC1, DEPDC1B, DERA, DHFR, DHX37, DHX40, DIAPH3, DKK1, DLGAP5, DMWD, DNAAF5, DNAH1, DNAH5, DNAJB4, DNAJC27, DNAJC9, DNALI1, DNASE1, DNASE1L3, DNER, DOCK4, DOK1, DOP1A, DPEP2, DPYSL2, DRAM1, DSCC1, DSG2, DSG3, DTL, DTNBP1, DTYMK, DUT, E2F7, ECHDC2, ECT2, EFCC1, EGLN1, EGLN3, EHBP1, EIF2AK3, EIF2S1, EIF3B, EIF5A, EIF5AL1, EIF6, ELAPOR1, ELF5, ELFN1, ELMO2, ELOVL2, ELOVL6, EMC6, EME1, ENOX1, ENPP1, ENPP4, ENPP5, ENTPD1, ENTREP1, EPB41, EPB41L5, EPHX1, EPM2AIP1, EPN1, EPS15, EPS8L3, ERCC6L, EREG, ERLIN1, ERO1A, ERO1B, ESCO2, ESPL1, ESYT3, ETHE1, EVI2B, EXO1, EXPH5, EXT1, F12, F2, F2RL1, FAAH, FAAP24, FADD, FAIM2, FAM111B, FAM117A, FAM13B, FAM184A, FAM76A, FANCA, FANCC, FANCD2, FANCI, FASTKD4, FBN2, FBP1, FBXO45, FBXO5, FBXO9, FCGRT, FCHSD2, FCMR, FCRL2, FCRL3, FCRLA, FDCSP, FEN1, FGD2, FGD3, FGF12, FIBCD1, FJX1, FKBP4, FKBP9, FLNC, FMNL2, FMO2, FMO3, FOLR1, FOSL1, FOXM1, FRMD6, FRRS1, FRZB, FSCN1, FSTL3, FTSJ3, FUCA1, FURIN, FUT1, FUT4, FXYD1, FYCO1, G3BP1, GAB3, GADD45G, GAL, GALNT11, GALNT2, GANC, GAPDH, GAPT, GAR1, GAS2L1, GCDH, GCSAM, GDF15, GFPT2, GGA2, GGACT, GGT6, GINS2, GINS3, GIPC3, GJB2, GJB3, GJB5, GLI2, GLRX2, GLS2, GMPS, GNA14, GNG7, GNPNAT1, GOLM1, GPBP1L1, GPC1, GPC4, GPC6, GPD1L, GPI, GPR108, GPR153, GPR37, GPRIN1, GPRIN2, GPX3, GPX8, GRAMD1B, GRAP2, GREB1L, GRIA1, GRIK2, GRIP1, GRWD1, GSK3A, GSTM2, GSTM5, GTSE1, GUCY1A1, H2AX, H2AZ1, HABP2, HAGH, HASPIN, HCFC2, HCN2, HDAC5, HDC, HEATR5B, HELLS, HERC1, HERPUD1, HES4, HHATL, HINT3, HJURP, HLF, HMGA1, HMGA2, HMGN3, HMMR, HOXA1, HOXA7, HOXB7, HPGDS, HPS1, HPSE, HROB, HS3ST2, HSD17B13, HSDL1, HSF2BP, HSPA2, HSPA4, HSPD1, HTATIP2, HTR1D, HYLS1, IER5L, IGF2BP1, IGF2BP3, IGFALS, IGFBP1, IGSF10, IKZF3, IKZF4, IKZF5, IL16, IL1R2, IL20RB, IL22RA1, INCENP, ING2, INPP5B, INPP5J, INSL4, INTS13, INTS7, INVS, IQGAP3, IRAG2, IRF4, IRF8, IRX2, IRX3, IRX5, IRX6, ISCU, ITGA5, ITGA6, ITGAL, ITGB1, ITIH4, ITK, ITM2B, IVD, IZUMO4, JAG1, JAML, JCHAIN, JOSD1, KBTBD8, KCNF1, KCNK17, KCNK5, KCNQ1, KCTD7, KIF11, KIF14, KIF15, KIF18A, KIF18B, KIF20A, KIF20B, KIF23, KIF2C, KIF4A, KIFC1, KLF15, KLHDC8B, KLHL6, KLK11, KLK8, KLRB1, KMT2E, KNDC1, KNL1, KNOP1, KNSTRN, KPNA2, KPNA4, KREMEN1, KREMEN2, KRT14, KRT16, KRT18, KRT6A, KRT6B, KRT6C, KRT81, KRT86, KSR2, KYNU, L3MBTL3, LAMB1, LAMC2, LANCL2, LARGE2, LARP6, LCA5, LCOR, LDB1, LDHA, LDLRAD3, LDLRAD4, LETM1, LETM2, LGR4, LHFPL3, LIFR, LIMD1, LIN9, LLGL2, LMNB1, LMNB2, LMO3, LOXL2, LPAR6, LPCAT1, LPGAT1, LRFN3, LRFN4, LRIG1, LRP2BP, LRRC10B, LRRC37A3, LRRC56, LRRC8A, LSM11, LTA4H, LTC4S, LY6K, LY9, LYAR, LYPD3, LZTFL1, MACO1, MAD1L1, MAD2L1, MAFK, MAL, MALSU1, MAOB, MAP3K3, MAP3K8, MAP4K1, MAP4K4, MAPK1IP1L, MAPK6, MAPK7, MAPRE3, MAST3, MB21D2, MBIP, MBTPS2, MC1R, MCM10, MCM4, MCM5, MCM6, MCM8, MDFI, MEAF6, MEAK7, MEI1, MELK, MELTF, MESD, MFAP4, MFSD2A, MFSD2B, MGAT5B, MGP, MICAL3, MIEF1, MIF, MIMS2, MIS18A, MKI67, MLLT6, MMS22L, MN1, MND1, MOAP1, MOCS1, MPND, MPP7, MRM3, MRPL15, MS4A1, MS4A15, MS4A2, MSANTD3, MTBP, MTCL1, MTFR2, MTHFD1, MTHFD1L, MTMR10, MTMR12, MTMR2, MTURN, MTUS1, MUSTN1, MVB12B, MYBL2, MYBPHL, MYLIP, MYO19, MYO1E, MYO6, MYOZ1, MZT1, N4BP2L1, N4BP2L2, NAF1, NAPSA, NBN, NBPF1, NCALD, NCAPD2, NCAPG, NCAPG2, NCAPH, NCBP1, NCOA4, NDC1, NDC80, NDNF, NEDD1, NEDD4, NEIL1, NEIL3, NEK2, NEMP2, NGEF, NID2, NISCH, NKX2-1, NLRC3, NLRP1, NMI, NOD1, NOP2, NPAS2, NPC2, NR0B2, NR3C2, NRARP, NSUN7, NT5C3A, NTS, NTSR1, NUDCD1, NUDT1, NUF2, NUMBL, NUP37, NUP50, NUP62CL, NUPR1, NUSAP1, OGT, OIP5, OPA3, OPN3, ORC1, ORC6, ORMDL3, OSGIN2, OTUD6B, OTX1, OXTR, P2RX1, P2RY13, P2RY14, P2RY8, PAICS, PANX1, PARM1, PARP15, PARPBP, PBK, PBXIP1, PCDH7, PCLAF, PCMTD2, PCP4L1, PDE10A, PDGFB, PDIK1L, PDK2, PDLIM7, PDX1, PEBP1, PERP, PFKP, PGAM1, PGAM4, PGC, PGM2, PGPEP1, PGS1, PHF1, PIK3CG, PIMREG, PKD1L2, PKHD1L1, PKIB, PKM, PKMYT1, PKP2, PKP3, PLA2G12B, PLA2G1B, PLA2G3, PLA2G4F, PLCD3, PLEC, PLEK2, PLEKHB1, PLEKHG3, PLEKHH1, PLIN3, PLK1, PLK4, PLOD2, PLPPR1, PMEPA1, PNMA2, PNPLA7, PNRC2, POC1A, POLA2, POLD2, POLE2, POLQ, POLR1G, POLR3G, PPAT, PPFIBP2, PPID, PPM1M, PPP1R13B, PPP1R13L, PPP1R21, PPP1R3G, PPT2, PRC1, PRDM16, PRDM2, PREPL, PRIM1, PRKCB, PRKCD, PRMT8, PRPF4, PRR11, PRR15, PRRT3, PRSS3, PSMB7, PSMD11, PSMD12, PSMD2, PSRC1, PSTPIP2, PTGDS, PTGES3, PTGFRN, PTK7, PTPN6, PTPRC, PTPRH, PTTG1, PVR, PXK, PXMP4, PXN, PYHIN1, R3HDM1, RAB35, RACGAP1, RAD23B, RAD51, RAD51AP1, RAD54B, RAD54L, RALGDS, RALGPS1, RANBP1, RANGAP1, RAP1GAP, RASAL3, RASGRP2, RASSF5, RBL2, RBM15, RBM5, RBP5, RBSN, RCAN2, RCBTB1, RCBTB2, RCCD1, RDX, REV1, REV3L, REXO4, RFC4, RFLNA, RFTN1, RFX5, RFXAP, RGL1, RGL2, RGN, RGS20, RHBDD2, RHCG, RHEX, RHOC, RHOD, RHOF, RHOQ, RHOV, RHPN2, RIC3, RIMS2, RIPK2, RIPOR2, RMDN2, RNASE1, RND3, RNF130, RNF166, ROGDI, RPE, RPP25, RPS6KA1, RPS6KA4, RPS6KL1, RRM1, RRM2, RRM2B, RRP1B, RSRC1, RTL5, RUFY3, RUMY1, RUMY2, RUMY4, RXYLT1, S100A16, SAAL1, SACK1A, SACK1B, SACK1D, SAMD13, SAMM50, SAPCD2, SARM1, SASH3, SASS6, SATB2, SCARB1, SCARF1, SCGB3A1, SCML4, SCN2B, SCN7A, SCNN1B, SCO1, SCPEP1, SDCBP2, SEC14L4, SEC61G, SELENBP1, SELENOP, SELENOW, SEMA4A, SEMA4B, SENP7, SERPINB5, SERPINB7, SERPIND1, SETDB2, SFTPB, SFTPC, SFTPD, SFXN1, SGO1, SGO2, SH2B1, SH3BP5, SH3GL1, SHC1, SHCBP1, SHISA2, SHOX2, SIGIRR, SIX5, SKA1, SKA3, SLAMF1, SLC11A2, SLC15A2, SLC16A1, SLC16A11, SLC16A13, SLC16A3, SLC18A2, SLC25A29, SLC25A42, SLC27A1, SLC27A4, SLC2A1, SLC34A2, SLC35E3, SLC35G2, SLC44A1, SLC46A3, SLC47A1, SLC4A8, SLC52A1, SLC52A3, SLC6A8, SLC9B2, SLCO4A1, SLF1, SLX9, SMAP2, SMARCAL1, SMARCD3, SMC2, SMG9, SMNDC1, SMOX, SMS, SNAI1, SNAI2, SNAI3, SNN, SNRPA1, SNTB1, SNW1, SNX30, SNX7, SOD3, SORT1, SOWAHC, SP6, SPAG5, SPAG8, SPATA6, SPC25, SPDL1, SPECC1, SPHK1, SPIB, SPIN4, SPN, SPOCK1, SPRR1B, SRGAP1, ST13, ST3GAL4, ST3GAL5, ST6GALNAC6, STAP1, STC1, STC2, STEAP1, STIL, STK17B, STK32A, STK33, STRAP, STRIP2, STXBP1, STXBP2, STYK1, STYX, SUOX, SUSD2, SYNE1, SYT15, SYTL1, TACC3, TAF1A, TAPT1, TASL, TBC1D10C, TBC1D31, TBCD, TCF21, TCN1, TCP1, TCTA, TDRD10, TEAD4, TEDC1, TEDC2, TENT5C, TESMIN, TEX10, TFAM, TFAP2A, TFDP1, TFEB, TGIF1, THAP10, TICAM1, TICRR, TIPIN, TK1, TLE1, TLE2, TLNRD1, TLR10, TLR2, TM4SF20, TM6SF1, TMA16, TMEM11, TMEM125, TMEM130, TMEM132D, TMEM150A, TMEM163, TMEM170B, TMEM171, TMEM185B, TMEM213, TMEM243, TMEM25, TMEM38B, TMEM44, TMEM50B, TMEM65, TMEM81, TMEM8B, TMOD3, TMPO, TMPRSS2, TMT1A, TMX1, TNFRSF14, TNFRSF6B, TNFSF13, TNPO1, TNS1, TNS4, TOGARAM2, TOMM40, TOP2A, TP53I3, TP53INP1, TPBG, TPI1, TPX2, TRAF3IP3, TRAK2, TRDMT1, TRIM2, TRIM22, TRIM29, TRIM38, TRIM59, TRIM6, TRIM7, TRMT10A, TROAP, TSNARE1, TSPAN32, TSPOAP1, TSPYL2, TSR1, TTC21A, TTK, TTLL10, TTLL12, TXNDC11, TYMS, TYRO3, TYRP1, UBE2C, UBE2D1, UBE2E3, UBE2G1, UBE2S, UBE2T, UCHL5, UCK2, UNC13B, UNG, UPK1B, USP4, USP44, USP5, VANGL1, VDAC2, VEGFC, VEGFD, VGF, VIPR1, VPS18, VSIG2, VWA2, WASF1, WDFY4, WDHD1, WDR19, WDR3, WDR4, WDR47, WDR62, WDR76, WDR91, WDTC1, WFDC2, XBP1, XIRP1, XRCC2, XXYLT1, YARS2, YKT6, YPEL3, YWHAG, YWHAZ, ZAP70, ZBTB18, ZBTB48, ZC3H15, ZFAND4, ZFP3, ZMAT1, ZMYND15, ZNF10, ZNF100, ZNF136, ZNF14, ZNF154, ZNF185, ZNF24, ZNF25, ZNF253, ZNF254, ZNF266, ZNF322, ZNF333, ZNF367, ZNF408, ZNF43, ZNF439, ZNF44, ZNF440, ZNF441, ZNF451, ZNF493, ZNF502, ZNF506, ZNF512, ZNF526, ZNF540, ZNF574, ZNF589, ZNF655, ZNF682, ZNF697, ZNF708, ZNF737, ZNF750, ZNF75D, ZNF77, ZNF831, ZNF836, ZNF879, ZNF91, ZWILCH, ZWINT
Column: 12885_2019_6101_MOESM3_ESM.xlsx-Univariate_Cox-Supplementary_table_2_Gene_candidates_selected_from_three_algorithms
Caption: were identified (1000 genes from sigFeature algorithm, 892 genes from random forest algorithm and 1**3**)  Table S2. Gene candidates selected from three algorithms (XLSX 108 kb)

Genes (15): C1QTNF6, ENPP5, GNG7, HMMR, IER5L, IGF2BP1, PEBP1, PLEK2, RGS20, RHOV, SATB2, SRGAP1, STYX, UPK1B, ZNF14
Column: 12885_2019_6101_MOESM6_ESM.xlsx-Sheet1-Supplementary_table_5_LASSO_coefficient
Caption: risk model that could be validated in different populations of LUAD patients. On the 54,3**6**  Table S5. LASSO coefficient (XLSX 9 kb)

Paper: PMC6729062
